Gene lists read by software from the paper's tables and supplementary files (Rummagene). Names were converted to human gene symbols, whatever the organism studied; row order is not kept.

Genes (475): BLM, TTF2, BBS4, ICAM2, NCOA7, CENPW, HEY1, ZDHHC5, SLC11A1, TXNDC11, ILDR1, KDM1A, FEN1, SET, TRIP13, APOE, BICD2, PTBP1, ARHGEF17, NUP62CL, CDCA8, CDH5, NAB1, SRRT, FZD2, PDGFRA, RARA, RIN2, TTYH3, SCP2, GDF10, USP1, ACTA2, NUSAP1, SAPCD2, RGS18, MED30, UNG, RASSF4, RRAS, RUNX2, RAD54L, UBR5, PUF60, RFC2, ZNF423, SGO2, LSM5, PEX7, CDC20, MFAP2, TBC1D2B, ABCA1, BOD1, CD300LF, DNMT1, C1QTNF5, CDC5L, ID1, MIS18A, PRDX2, NUP155, ATP6V1B2, CAP1, CENPA, COL1A1, ELMO1, MRPL15, ATAD5, PDXK, APEX2, UBE2C, SULF1, MBNL2, TMF1, SPI1, NOX4, HK3, MCM3, IGFBP3, BMP2, MYCBP2, ARHGAP4, E2F3, TNFAIP6, COL8A2, H2AZ1, LAMB1, SRSF3, ABCC3, IL4R, LY96, ITGA10, DSN1, TIE1, MGP, COPB1, ITGAM, RMI2, CDC7, CHTF18, TBXAS1, EMILIN1, MRPL1, MYLK, CELF1, FIGNL1, ELF4, CKS1B, YBX1, ASPM, SPRY1, FGR, SMARCA4, IQGAP1, PRRX2, SRPK1, LMO2, TMSB4X, SERPINE2, TPX2, SNRPF, PRR11, HNRNPD, STK4, CKS2, IL7R, PHC2, KLRB1, IFNAR1, HCLS1, NEDD1, CEMIP, CDK2, BUB1, CTDNEP1, TBL1X, FOXC2, ALYREF, ACTB, WASF2, CTDSPL2, CENPK, SMC2, MAP1LC3B, COL4A2, CD36, ADPGK, PSIP1, CMKLR2, CENPE, HSPA5, LYL1, PCNA, USP37, COG3, P2RX7, GAS7, CDC45, NDC1, PDGFRB, OIP5, DPYSL2, QSOX1, PLK1, MXD3, TEAD4, PARP2, RASGRP3, SRPX2, ITGB2, PHIP, COPB2, XPO1, PRIM1, CD14, ITGA5, COPG1, TMBIM4, BRIX1, ATP5PO, LILRB2, DOCK10, ROCK2, COG7, RBM15, HDAC2, MCM10, DDRGK1, ASB9, RFC5, IER3, EFEMP2, HMMR, HNRNPAB, GAS2L3, ADAM17, TIMP1, IFNGR1, KIF2C, CDC25A, INCENP, STAT5A, ARAP1, FERMT3, MCM2, TYROBP, SKP2, HSPD1, APBB1IP, NOTCH3, SEL1L, BMP1, SMNDC1, ITGB3BP, COL5A2, IFNGR2, FANCG, MRPL58, MBNL1, COL1A2, NCOR2, AP1M2, SF3B6, MTDH, KIF15, DAB2, LSM2, MOB3A, SH3KBP1, PSRC1, MEIS2, ETV5, EBF1, HOXB7, NDC80, POLA2, SH3PXD2A, PECAM1, ILK, XBP1, NUP160, AHR, TLR4, PNKD, IRF8, STAT4, TNFRSF1B, SPHK1, EPAS1, GAB2, MTREX, SCFD1, SPDEF, PRC1, MDC1, CCL5, FKBP3, MYH9, TPST1, AP1M1, EXOSC3, DDX3X, FOXO1, CDCA2, TCF12, DROSHA, SNAI2, FAM124B, OSBPL5, SCRIB, TACC3, TCF4, DPEP2, RUSF1, FABP4, LTB, CD300A, COL6A1, ECT2, ATAD2, ITGA1, JAM3, CD4, CDKN2D, AKR1C2, RPA2, GPX1, OSCAR, ID3, UTP18, IL18, MELK, TRPV2, KIF20B, KIF11, MRPL50, CLEC4A, MCM6, TPM3, LAT, TRIM37, TEK, CD34, MYOM1, RBP1, LASP1, EFHD2, DEK, NCBP1, OSGIN1, RASIP1, RCC2, PCSK5, LEPROT, SHANK3, ZWINT, PSMC3IP, TCF3, EDEM1, CORO1C, BMP4, NUDT5, RIPK1, GFPT2, TIMP3, MTBP, SPC24, CLIC4, PLTP, ACTG2, UNC5B, PBK, BMAL1, SPC25, MCM4, DDX39A, ADNP2, E2F2, GSTP1, ETS1, UCHL5, PYCARD, PLD1, AIF1, CHD1, RASSF2, PTPN6, TOPBP1, EDNRB, UHRF1, CDCA7, TGS1, CNBP, MSH6, RBMX, MRPL48, IGFBP7, NCAPG2, CCR6, ENTPD6, PEX19, NEDD4, WAS, GRK5, AKAP13, LYVE1, KANK2, AXL, LMO4, MEF2C, PPP1R14A, MYL9, PTPN12, TRIP6, COL4A1, RFC4, PPP2R5D, CD79B, NOTCH4, CD74, LY86, NUP35, ITGAX, KIF4A, LYAR, GABARAPL1, STAT2, APP, PRPF4, KLF2, CD68, SPAG9, IFNAR2, KIF23, TMED10, TWIST1, RAD23B, COL8A1, TACC1, TAGLN2, YPEL3, SCMH1, TRA2B, ARPC2, PMP22, KCTD12, FCGRT, CNOT7, PCOLCE, UBE2S, MRTFA, SAP30, KLF13, CENPL, LMAN1, FHL3, PPM1M, ABI3, OLFML3, MRPL13, MCM7, MRPS30, LST1, SVIL, ITGB1, COL18A1, PRKCB, PCSK7, CAVIN1, SYVN1, PTH1R, COL5A3, RUNX3, EXO1, NUDT21, CAVIN3, CDC25B, EZH2, LYPD3, MYO1C, DDR2, CDCA4, GRAP, CENPM, VCAM1, GINS4, CDK4, HLA-E, ETS2, DYNC2I2, ACTL6A, FANCD2, KNSTRN, JAK2, FHL2, WBP1, INPP5D, SOD2, NUP62, RHOQ, KIF14, FOXM1, GOSR1, HMGN2, TNFRSF1A, COL5A1, SMC4, POLA1, COL11A1, FLII, LAMA4, NLRP1, TTK, ITGB7
Column: MOL2-13-1763-s005.xlsx-Blad1-Unnamed_1
Caption: FOXA1 transcription factor (HNF3alpha) in MetA and the FOXM1 transcription factor in MetB (Table **S4**)  Table S4. Overconnecting gene products per metastasis subtype according to metacore software  Click here for additional data file

Paper: PMC6670017
